Paper: PMC13575119
Gene lists read by software from the paper's tables and supplementary files (Rummagene). Names were converted to human gene symbols, whatever the organism studied; row order is not kept.

Column: v1.xml-Table_1-Unnamed_0
Genes (6): CILK1 AK1 PKMYT1 IRAK1 CDK1 DOLK
